Paper: PMC4080447
Gene lists read by software from the paper's tables and supplementary files (Rummagene). Names were converted to human gene symbols, whatever the organism studied; row order is not kept.

Column: elife02535s001.xls-Table_S1B-Unnamed_1
Caption: Figure 4. For simplicity, we focus on statistics for the less stringent data set (**Supplementary file 1A**)  (A) Pairs of regions in significant linkage disequilibrium (FDR 5%). (B) Pairs of LD regions (FDR 5%) that have single-gene resolution. (C) Divergence analysis for full data set including pairs heterospecific in one or both populations.DOI: http://dx.doi.org/10.7554/eLife.02535.022
Genes (12): AP2A2 DAAM2 ERC2 FIGN GRIN2B IKBKB KPNA2 NAV1 RABEP1 RSAD1 SEC24A SENP8

Column: elife02535s001.xls-Table_S1B-Unnamed_3
Genes (11): CDPF1 DTYMK ENAH GPC3 HPSE2 NECTIN4 PITX1 RIMS4 SCN4B STMN1 UNC5C
